Paper: PMC7201024 (part 2 of 2)
Source: Rummagene, which extracts columns of genes from supplementary tables. Genes are given as human symbols even where the study used another organism, and not in the table's order.

Column: Table_2.XLSX-hsa-miR-6820-5p-Gene_Symbol
Genes (94): SLC44A2 ABTB3 CHDH TMEM151B F8A1 CDCA5 CHST3 EVI5L CNTFR NXPH4 SPMIP5 REXO1 LSS VMO1 IL1A ADARB1 ZNF490 KCNK7 AMOTL2 ZFP41 TRIM35 FAM53A RAC3 RAPH1 TPM3 OTOP3 VWA5B2 ASPNAT NCAPH2 ERLIN1 RNF32 TGIF2 NRBP2 ZMYND8 CCDC88C MIB2 ADAM19 WTAP SZRD1 FEV AFF1 KIF3C ASCC3 DDC FAIM2 CCDC24 SLC25A36 CDC42BPB RTN4 MPZL1 S100A3 FUT4 CD34 KLK8 CD99 OTOF SEPHS1 ATXN7L2 ARMCX5-GPRASP2 CNTN2 NTRK2 CYRIB SIRAL1 LAMB3 MAFB TMEM145 SNX29 FOSL1 FOXC1 MTMR12 METAP1 IFNAR1 ERLIN2 MAML3 ANTXR1 CERS1 PPP1R3B RFNG LDLRAD1 KIF13A TK1 PKD1 HNF4A ASGR1 TCF7L2 GPRASP2 MYO18A NR1D1 ZFYVE28 SAP30BP HPSE2 ACVR1B TRIP10 TAX1BP3

Column: Table_2.XLSX-hsa-miR-4294-Gene_Symbol
Genes (523): LRRC27 G2E3 EZR MSI2 ZNF225 SMG7 HOXB2 ALG9 NRGN SNX18 BZW2 COL16A1 KLHL4 CYB561A3 CENPA LRPAP1 PRKD3 R3HCC1L GATA4 TRDN PDGFB SEMA5A CCND1 ORC3 EBF1 PCSK5 PXMP4 LY86 TRIM44 PIK3IP1 TMEM26 MEIS2 NR2F1 FGFR1 KLHDC10 TRAF3 PHKG2 ATP5PB ATP6V0E1 FASN WDR26 TMEM263 C16orf90 SERPINE2 TADA2B PCDHGA8 C11orf71 WNT8B ELAVL4 BPIFB4 AGFG2 SNCB TLE3 PLEKHG5 AP3S2 KPNA4 ZNF423 LMLN IRF2 IPCEF1 IQSEC3 PPARD LCLAT1 RNASEK SNAP25 SUSD4 NBR1 CDC42BPA LTBP2 CELF4 ADA2 MCF2L CCDC186 FAHD2B SPOP BLZF1 HES2 NEURL1B SH3TC2 CEP350 PCDHGB2 GUCY1A2 ATP11B PRKCQ AEN CSNK1G1 MTX3 PCDHGA7 PPCDC MRGPRX2 VSX1 DCAF15 HEYL LOXL2 PPM1A IGF2BP3 TNFRSF10B UAP1L1 GDAP2 RALGDS C1GALT1C1L PSAPL1 C1orf74 POR ZNF101 PKIA TREML1 SNTB2 KLRC4-KLRK1 SAXO6 H6PD NOL9 CKMT1B MAN2A2 SHPK LYRM2 NAA30 CTDNEP1 RAB15 SOX17 SLC12A5 SF1 AQP4 ARGFX PLEKHA8 CDH11 IL12RB2 GPRIN3 VIPAS39 CTNND1 NHSL1 CAMK4 KAT14 TBC1D22B RAB6B NR2C1 SLIT3 PCDHGA10 PDK3 SNED1 GPIHBP1 HOXB6 BBX OXLD1 MSX2 DPP4 ELL3 ZHX2 DBF4B RDH8 PMP22 GPR156 KRTAP11-1 AGBL1 DTWD2 KRT85 PCDHGA3 TCERG1 PCDHGC4 NFE2L1 PANK2 ZFP41 ZKSCAN7 MYO3A ATF6 ASB11 GAS2L2 MRPL19 NAIF1 ZNF148 EFNA5 ADAR XPR1 PAX8 RLBP1 PCDHGA6 CAMKK2 THRB HIP1 SPG7 TMEM245 KATNAL2 DNAJC5 TIMP2 ZNF704 SDCBP2 SSR2 CIROZ IRGQ DYRK2 QSER1 CYTH4 RBFOX2 SHC4 SLC43A2 SPTSSB SHISA6 DGKK RIMS3 BCAT1 PSME3 ZNF114 PEA15 PHF20 PCDHGB7 CCDC180 HTR3C GRAMD1B HDLBP SRPK2 CDH8 LRP2 SNRNP40 LENEP HBEGF TRIM29 DNAJB11 RANBP17 PEX5L NKD1 PPBP OLIG3 IFT38 ARPIN-AP3S2 PRKCG DCUN1D5 UBE3B MATCAP2 HMG20A IGDCC3 ARHGAP26 GOSR2 DUSP18 ACAP2 BCR TMPO GLYAT FAXC SLC6A4 KCNH7 SPIB KLRK1 PLEKHG2 MN1 DOCK9 ZNF555 VCAN NRSN1 FBRS ZNF69 EXD1 SLC18A2 RCC2 STX6 LY9 CIPC XTBD1 PCDHGB4 LHFPL2 TM9SF3 F7 GABRB2 VIPR1 LMO4 LDLRAD2 PBX1 CLEC12B ARHGAP24 PEG10 SIAH3 KLK9 CSNK2A2 ZNF146 ST3GAL1 SLC35F1 AP1S3 PLCXD2 PSG7 FNTB TREM1 RNF34 DUSP1 MASP2 RFC3 CALCR ZNF827 DGLUCY SREK1IP1 ONECUT2 SF3B3 STK4 ZNF24 HIF1AN NTRK2 ITGA5 OXGR1 WIPF2 ADRA2A ZNF333 PCDHGA12 DRAM1 FRAS1 MOG PCDHGA11 TRIM46 TTLL11 RNF222 GABPA OSMR RNF24 ERCC1 VANGL2 ARAP3 FOXA2 SFRP1 SLC25A23 KCNA1 ETV1 ABCG5 CTTNBP2NL ZNF519 SH3BGRL3 PRDM9 C14orf132 CLIC5 SPATA19 PWP1 SLC35A1 CYTH3 ANKRD52 CSNK1D ACSF3 RNF213 FAM168A OSGEP TCIM CDCA3 ZNRF3 KLHL14 CKMT1A BEND3 KRAS SCMH1 RYR2 SEC22B HES7 C15orf40 C21orf58 DSTYK IGFBP7 TPX2 PCDHGC3 AMBRA1 MYLK2 REM2 NSL1 MED7 TFG CDX2 APCDD1L ORMDL3 NEU1 ROGDI HS2ST1 SURF6 IKZF3 CAMK1D ESRRB ZNHIT6 GPRC5A RAB11FIP2 MECP2 CHURC1-FNTB CISD3 MAP3K20 PCDHGB3 PCBP4 ERP29 TMEM179B EIF2B3 MUC6 F2R KDM3B AFF2 TSLIG1 AARD RIC3 CCDC149 PCDHGB6 MORC2 RP2 GRIA2 ADAM8 TMEM38B CYRIA IRX4 RTF2 ZNF485 MCMBP PHF12 UACA ZNF629 RPS6KA2 IER5L HOXC13 XKR4 TMEM140 SYVN1 CD86 WWOX LRRTM2 ADM2 BTN1A1 SDK2 CUX1 AKT3 SLC25A18 TNFRSF11B PPA2 TTC39C LTB4R HABP4 KIF3C BMAL2 PCDHGC5 FAM163A IL20 HDAC9 PHF19 AOC3 KRTAP24-1 CFAP77 SYT11 SRGAP3 KIDINS220 IGFBP5 PDZD11 MCL1 XIRP1 KIAA0513 EPS15 ARFIP2 SH2D5 OTUD6A R3HDM1 CADM2 C6orf120 ANKS6 SLC37A4 ZNF445 SLC30A1 CXCL12 FREM2 EEF2KMT OGG1 NCKAP5 TDRKH PCDHGA5 AK4 MOGAT3 FAABTP PCDHGA4 RGS5 TASOR NAA16 PRKG1 MAP7D3 OPRM1 CLDN2 AKIRIN1 RTN2 PIK3R2 P2RY2 LAMA2 PLOD1 ROR1 CLEC4E PCDHGB1 NEXMIF ATPSCKMT C21orf91 ZNF668 TMEM185B PLAG1 PCDHGA2 SYS1 SLC5A12 RASGRF1 ZNF316 CACNA1E RIMKLB MTA3 PCDHGB5 ACSM5 PCDHGA9 CCNK POMT1 MYT1 C3orf70 EMC8 FBXO32 TLCD2 KCNMA1 KIAA1958 RAB3B RUNDC3B SV2B ALDH5A1 FAM86B1 CADM1 NXT1 DNAJC6 SRSF8 LILRB5 GDPD5 ENDOD1 PCDHGA1 FGD5 SPOCK1 ILDR2 OSBPL8 KCNIP2 DUX4

Column: Table_2.XLSX-hsa-miR-4476-Gene_Symbol
Genes (1024): HAND1 ARID1B BROX SCAF4 GINS1 RNF32 DGKH STARD7 STARD4 TAOK3 NTRK2 HOXA3 LIN54 DDA1 SRGAP3 LZTS1 PHACTR4 SARS2 CDH24 FLRT3 TAF1C BLMH MCRIP1 CARD18 PTPRC DGAT2 CSDE1 ARHGEF10 NIPAL3 ZDHHC15 MGLL DTD2 FGD6 PREX2 NEURL1B ZSCAN2 NPHS2 PDE12 EIF2B3 ZXDC OPRPN DLG2 A1CF PACS1 PARP8 NABP1 C1orf105 SLC7A6 BRWD3 APOBEC3F FMC1-LUC7L2 ARL8B TNR GINS3 PRDX6 GOLGA7B PDE11A TMTC1 WIPF2 SNAI2 ZMPSTE24 CABLES1 ZFHX2 PRKCA KLK7 DYNAP CPM GALNT13 BAG1 NFIX AFAP1 PEX19 NIPAL4 TSPAN11 DLK1 CBX7 FRZB MAP3K9 SPRYD7 DCAF7 MAP6 IFNL1 GLIPR1 ZFYVE28 MAGOHB LSAMP ANKRD45 GJB1 IP6K1 HIC2 ZNF197 CDSN SLC29A2 GPATCH2L RCBTB1 IL18BP BRAP NACC2 PGLYRP4 RAB11FIP5 SLC39A11 CBX6 KIF5A RREB1 TMBIM6 DLGAP1 ATP6AP1 CPS1 ZC4H2 ZMYM4 AAK1 WFDC5 AMIGO1 NCAPH2 ESAM DMAC2L BAALC EGFR PARD6B POU2F2 SLC7A1 NTRK3 C11orf87 KIF18B CBY2 TRIM32 AFF2 BCAM RNF24 ANGPTL5 HNRNPR LMO7 TSLIG2 B4GALT1 ACTL6A RAB15 TRIM22 PLCXD3 GRAMD1B RANBP10 SPTLC2 DIRAS1 CCDC142 ZNF585B SLC7A8 EEIG1 SLC35C1 CBLN1 NMNAT2 KRT31 CREB5 OSBPL7 ASH1L RET ATP2B4 PEAK1 LSM11 MGAT3 CHD4 BMP3 CTSK MRPL17 RANGAP1 SATB2 ARHGAP19 RARG PRMT6 VCL KCTD12 IKZF1 SCAF11 ELMO2 SKIDA1 RPS24 OSBP HECTD2 SPRN TBL2 CAPN1 ITGA4 KLF2 ERCC6 WASF2 RIN2 MKLN1 STAT1 PITHD1 SPOCK1 ZNF805 TECPR1 FBXO9 ATF6 POU2AF1 UMPS PARPBP NEURL1 LBH TTI2 CUEDC1 MTFR1L CAMK2D AOPEP EEF1AKMT3 EPHB2 SOX4 HMG20A PAN3 RPL22 SH3BP5L RERG MIGA1 IFT54 ARK2C ADCYAP1 SEC24C E2F7 SLC6A17 CTIF PADI2 CCDC60 PLET1 CXADR ALOX15 NIT2 VAPB C19orf33 ZDHHC2 XPR1 CHAD WDR33 USP37 MIP KLHL11 EIF4EBP2 ALOX12B RPS6KA6 PEX11B MSTN AADACL3 SOCS4 HERC3 KIAA0825 ADAM12 REEP1 PPIF NDUFA10 KLHL20 WDR48 AGO1 HOOK3 TRPV3 THRA TAOK1 DDX56 SCG3 SH2B3 CLSTN3 XYLB DMBX1 TPCN2 RDH13 FAIM2 SLC4A8 FBXO41 SP1 VAT1 LIF CACNA2D4 JMJD8 AGPS SNX29 PTAR1 PRTG ZFYVE27 ZNF598 ATP5PB TFAP2B RBM43 C5AR2 SF1 RALGAPA1 APEX2 KRT38 FBXW11 MAGEE2 NKD1 KCTD4 SLC7A11 MED14 FSCB LRG1 RAB5B FKTN FLT1 AGBL4 PSMC2 PIK3CG ZNF592 LUZP4 AMFR CDK16 FBRS ATAD2 SUPT4H1 ELK4 NR3C1 ATRN ENSA STAU1 MLH3 RAD18 NALF1 SAP30BP ATF7IP KCNQ3 PCNX4 GJA4 CSNK1E SPPL3 RALGAPA2 SMAD3 ASPNAT KIF21B EYA3 KRT78 CEP43 SLC71A2 CDC6 CALN1 CDCA5 BCAT1 ZNF532 ZDHHC9 TMEM121B TTLL6 ZEB2 RABL3 ZNF862 PHB1 PABPC1L2A TRIM67 ZNF391 FADS1 MKNK1 TRIOBP CSDC2 BCL11B MCAT DCP2 HTN1 MCL1 NLGN4X C5orf24 GALNT15 ZNF609 ENY2 AMER2 AVEN BBS4 HTR2C ASCC1 ZYG11B PLAC9 GTF2A1 BHLHE40 KIAA0232 DLEU7 IGDCC4 TRMT10B TBC1D19 FCHSD1 CD34 ANKRD13C OCIAD2 CREB3L2 LUC7L2 TAL1 RIT1 ATP1B2 FEM1B SHROOM3 SZRD1 CD247 YWHAZ HCFC1 PRG2 EPHA8 TPD52L3 PHF21A GPATCH8 ACKR2 ARL8A MAP3K21 FAM219B NR6A1 ZFYVE26 LYPLA2 ELAVL2 TMEM97 CREBRF UGCG NRSN2 ACP7 UBE2H OVOL1 TMEM26 TRIM25 TTL SHISA7 VPS53 AQP2 PTGFR PTEN ARK2N FOXA1 IGF2R TAP2 RAB5A MASP1 ZDHHC5 FOSB ITPKA IKZF4 LANCL1 ABHD2 ERGIC1 ZC3HAV1 TMEM239 DDR1 ZNF346 PRKAR1A OC90 APCDD1L KDM5A ZBTB20 SMARCE1 BLOC1S2 CHRNA10 ST3GAL6 MAP1B PAN2 PPP1R18 VPS9D1 ENPP3 DBN1 VAMP2 ADAT2 CDK2 FRY SRCIN1 CEACAM1 REPIN1 KIF3C FNDC5 VPS25 DNAJB2 TTC5 APLNR HS6ST3 SLC25A42 IQCJ ZNF438 GID4 SET CEBPA PGRMC2 YOD1 BSDC1 POU3F2 SOX13 LRATD2 EHD2 NAV2 MEX3A CHRDL1 TSC22D2 TMEM138 FBXL7 CALCA ZBTB7B STC2 C9orf57 YIPF3 INSM2 RCAN2 PIANP RNF111 NAPEPLD VAMP1 NOP9 NOTCH3 CAMK4 C9orf152 MYO18B CSTF2T SRP54 PIAS2 NPTX2 GFM1 VAX1 BARD1 TMEM196 TMED4 P2RY10 CDIP1 CRB2 TOM1L2 OTUD6A SCOC CNN3 EBF2 UBXN1 CHSY3 PAIP2B PDE1A ONECUT2 PNP MYL3 MAN2A1 CPN2 NR4A3 ADCY6 RBMS1 EPB41L5 ARHGEF16 TTYH3 APOOL TMEM101 HIP1 ATOX1 DNPH1 UGT3A1 TWIST1 EP400 HOXC8 NRXN2 SUDS3 CHRNB2 C10orf105 MRPL10 JCAD PSMD9 TGOLN2 ZBTB7C RAB3C DCAF10 MEGF10 CCL23 HHIP CDIPT HOXD8 AMMECR1 TMEM59L SLC5A1 CELF1 PRKACA ABHD4 PABPC1L2B HTN3 ACSL4 RUNX3 ST8SIA1 SNX9 TOR2A SUSD6 CHIC1 RGS8 MAP10 UNC119B CLMN ZNF319 SPRTN KCNA6 CD300LG STMN1 PNMA2 DIABLO WSCD1 DNMT3A FOXJ2 IMPA1 MRPS16 BBS1 FAM149B1 IL5RA GPX7 SHISA9 LRIT3 UBQLN2 PPP2R2D EIF4EBP1 CCNT1 SLC34A1 BDH2 ADGRE2 DDX11 SMARCA2 IKZF2 ZNF445 PPP2R3A C5AR1 GNG4 HMGA2 NABP2 MPRIP RNASE13 ST6GALNAC5 ZBTB26 IL2RG FLOT1 CDR2 HDAC6 SSH2 PABIR3 FFAR2 SEC14L1 PDP2 STIL GPR161 PIP4P1 CMTM4 PARP11 FAM131B POLR3H KDM7A TVP23A B3GAT3 STAT6 CECR2 MACROD2 HOXC10 TRRAP SH3TC2 SEMA6D RFX7 RTKN2 SUOX PITPNM3 MEGF11 VASH1 SNX8 ADH1A RNF144A MIEF1 NCOR2 CHD9 KIAA1210 MAP1A RANBP9 UNC80 IER5L ZNF519 CEP63 ARL17A ANXA8 PRRT2 ANKRD33B DPPA4 HROB PBX1 AJUBA ZNF426 EPM2A CDH7 NFATC2 CNOT9 GNE SEZ6L ADRB3 CACUL1 STUM ECHDC2 DBF4B CCN1 FABP7 SCN2B ADIPOQ ELK1 EHD1 EN2 CLDN1 HLTF POPDC2 TMEM184B PHACTR3 NOC3L GPX2 MID1 RTN4IP1 SLC2A4 ZNF740 STARD13 KIAA1217 WDR1 TASOR ST3GAL1 RGS9BP C1QC PDE8B RIC8A TBC1D2B DRP2 MECP2 VDR ARF3 LAMB4 CRTC1 SLC9A1 TMEM25 PDE6A SPDYA CADM3 TOR1AIP1 TMEM178B CABP5 COL4A4 THY1 ACVR2B ENPP5 SDHC ADGRL1 MRTFA JPH1 E2F3 CCBE1 ALDH1L2 ITGAL CBL LCT KLF8 KIAA0513 AFF1 DPYSL2 PHF23 ZNF18 PRX TOM1L1 KDM5C UROC1 TCF24 ADH1C SRGAP2 CELF2 METAP2 NCSTN POU3F1 MSMO1 TMEM200B ZBTB46 ARHGAP10 CGN RAB6B TRIM66 IFFO2 PLEKHO2 PLCD4 SLC6A14 SELP RETREG3 FAM168A ZBTB40 GSE1 ZNF664 CDH23 GAPT ZBTB43 TPTEP2-CSNK1E CLSPN CIAO2A CFAP44 TNNI1 MLLT6 IKZF5 RPH3AL NFAT5 NEUROD2 FBLIM1 KCNIP2 SHISA4 RUSC1 ASCL4 ZNF169 QKI NEBL GP2 ADRB2 KCNB1 LRCH1 NATD1 ACO1 CFAP141 TRAM2 ZNF337 POU2F3 TPP1 SLC25A45 SEC23A MMD SSC4D GTF2A2 SPRED1 CHD5 SYPL2 P2RY8 TRPV1 SYNGAP1 BOLL ADH6 SHISA6 CDK6 TTC13 ATXN7L3B RAD9A PLXNA4 SARM1 SAMD4B PSMD11 ARHGEF38 SNX27 RPA1 KASH5 PRRC2B TLCD3A ASTN1 NDUFA11 ARIH2 TOM1 TTC3 NUCB2 FZD3 TTC17 SUGP2 MTCL2 RAPGEFL1 TSHZ2 LENG8 CAMKV PRKX RAB11FIP2 LRRTM4 IDS STK16 NOLC1 TMEM87B FN3KRP PBRM1 SDK1 IL1A HDAC9 CWC27 C20orf96 AP1S3 ILF2 DENND11 SCRN1 ABL2 MCFD2 XKR5 SIRPB1 NXN CHRNA2 PUDP PRKAR2A PLSCR2 SMIM43 CDON USP7 PIP5K1A GPC6 SPMIP5 ZNF655 AHRR GNAS TMEM132B ISLR YLPM1 ZNF580 HCCS INTS6 KLHDC3 MLXIP CLTA ENAH ARNT INSR SLC29A3 PDSS2 NFASC ZNF709 CARF STKLD1 GRIPAP1 MYO5C ELAVL4 KLHL7 PITPNA RNF150 TTLL7 THG1L GLG1 REEP5 HMGXB4 PRLR NSF ABCF2 HEYL SHTN1 ZFP28 PODNL1 SOCS7 APAF1 SMARCD1 RHOF DNAJC13 SERPINF2 SERPINB9 CPEB3 GOLGA1 USP12 ADAMTS5 SPR TMEM168 COPZ1 VPS26B IGF2BP1 PACS2 AIFM2 ALS2 FGB ARPP21 FCAMR ACTR2 DHCR24 SV2C CLEC6A SLC36A1 FGFR1 USB1 C6orf136 PDE1B IPO11 FRMD4A PTP4A2 ANKS6 NUDT5 SLC2A13 GUCY1A2 SLC35E4 ISM2 RND3 PTPN9 ANGPT4 SDC4 ZNF516 CNNM4 PSD4 RANBP3L NCLN SLC1A2 ZBTB41 UBE2G1 PHF8 KLHDC8B ZNF444 SESN2 FMNL3 AK4 HIF1AN PCGF3 SORBS1 CA10 GLRB AVPR2 BTBD9 AURKA PSME3 REEP4 SLC11A2 TGFA MIEF2 SYN2 BEST3 ANKRD10 NR1H2 CYP3A5 FAM110A HIC1 PLSCR1 RIC3 USP38 TFAP4 RSPO4 KREMEN1 FAM222A NAB1 AMN1 SUPT5H ELFN2 CHP2 NCS1 OAT SLC45A4 MPZL2 RUFY1 RASD2 PTPRT RNF157 MLLT11 SCAF8 VPS26C TDRKH RNASE12 CCDC149 CHI3L1 NPAP1 KCNK9 CACNA1B EGLN1 UBN2 TNRC6C FBXL19 ZBTB22 EPC1 CARMIL1
